Gene lists read by software from the paper's tables and supplementary files (Rummagene). Names were converted to human gene symbols, whatever the organism studied; row order is not kept.

Genes (5): AQP1 BTN1A1 C2 HP TCN1
Column: 41598_2025_Article_97620.nxml-Table_4-Parameter

Paper: PMC12271386
